Paper: PMC13610397
Source: Rummagene, which extracts columns of genes from supplementary tables. Genes are given as human symbols even where the study used another organism, and not in the table's order.

Column: v1.xml-Table_1-Gene
Genes (6): CLDN4 CLDN7 CNR1 FAAH FFAR2 HPRT1
